Gene lists read by software from the paper's tables and supplementary files (Rummagene). Names were converted to human gene symbols, whatever the organism studied; row order is not kept.

Genes (45): JAK2, TNFSF18, GBP2, CD180, ITGAL, ENPP3, HCLS1, GCH1, PLVAP, CD200R1, HLX, PF4, ADORA2B, FCGRT, CXCL1, PIK3AP1, STX11, C6, NFKB2, CCL7, PDIA5, TGFB1, STAT5A, CXCL2, DOCK2, TNFSF13, FCGR2A, ANXA3, OSM, CD274, CD55, SAMSN1, GPR183, IL10, PSMB9, SERPINB9, MX1, TLR6, COLEC12, NOS2, CCL4, FES, CSF3, PARP9, TLR2
Column: oncotarget-08-99772-s003.docx-0-genesymbol
Caption: GO term enrichment (Figure 2); the expression information of these genes is detailed in **Supplementary Table 2**

Genes (25): PRG4, CSF1, LCP1, NAV1, IL33, IFITM1, FCER1G, UNC93B1, CTSS, LST1, GAB2, CCL2, TYROBP, SPN, TNIP2, LPXN, FCGR2B, FCGR1A, CSF1R, CD37, AIF1, IRF8, TNF, CXCL9, PTPRC
Column: oncotarget-08-99772-s003.docx-1-genesymbol
Caption: GO term enrichment (Figure 2); the expression information of these genes is detailed in **Supplementary Table 2**

Genes (95): TMPRSS11E, LST1, IL33, TNIP2, ALCAM, TNFSF18, CSF1R, CXCL10, CD37, AIF1, SPN, IFIT1, CD274, NAV1, SERPINB9, SH2B2, PF4, NOS2, LCP1, FCGRT, PSMB9, FCGR2B, CCL3, CTSS, CD14, SAMSN1, NFKB2, SNCG, WNT5A, ADORA2B, LEF1, TYROBP, CSF1, TNF, AQP4, PRG4, PIK3AP1, CD38, IFITM1, FES, PLVAP, GCH1, MX1, GATA3, ADAM8, CSF3, SLC20A2, OSM, CCL7, UNC93B1, GPLD1, CXCL2, IL7R, CXCL1, CDKN2AIP, JAK2, ADPRHL1, TLR2, DOCK2, ENPP3, OASL, HCLS1, GAB2, COLEC12, HMOX1, STX11, ITGAL, HLX, PARP9, STAT5A, SLC39A2, VNN1, FCER1G, CD55, FCGR1A, PTPRC, ANXA3, TLR6, CXCL9, LPXN, CD180, C6, GPR183, MEF2C, CCL2, CD200R1, NIPSNAP1, TNFSF13, TGFB1, EHHADH, IRF8, GBP2, PDIA5, IL10, CCL4
Column: oncotarget-08-99772-s002.docx-0-genesymbol
Caption: 1, of which 117 genes were enriched in immune response (GO:0006955, p = 2.5E–11, **Supplementary Table 1**)

Paper: PMC5725130
